Paper: PMC8650698
Gene lists read by software from the paper's tables and supplementary files (Rummagene). Names were converted to human gene symbols, whatever the organism studied; row order is not kept.

Column: Table_2.xlsx-工作表_1_-_Table_S4-Table_S2_PCIF1_interacted_proteins
Caption: Click here for additional data file
Genes (99): AAAS, AAR2, ACD, ACOT8, AHDC1, AP5S1, BTBD2, C11orf68, C14orf93, CABLES2, CENPB, CHERP, CIC, CIZ1, COPS7B, CRTC1, CTBP1, DHX30, DHX35, DIDO1, DMWD, DPF2, DVL2, EHMT2, ELMO2, ERF, FIZ1, GMEB2, HCFC1, HNRNPUL1, IDH3B, IFT52, INO80E, IPO9, KAT5, KAT8, LSM14B, LZTS2, MANBAL, MAP2K7, MED12, MED25, MEN1, MLLT1, MLST8, MOCS3, MTCL2, NCOA5, NELFA, NPRL3, OTUB1, PACS2, PIGU, PLCG1, PRPF6, PRR3, PTPN23, RAB11B, RALY, RANBP3, RAVER1, RBM10, RBM23, RFX1, RTF2, SAMD1, SCAF1, SETD1A, SF3A2, SLC35H1, SLC41A3, SNRNP200, SOX12, SSBP4, SYS1, TAF6, TAF6L, TBC1D10B, THAP11, TOMM34, TTI1, UBOX5, UBTF, UCKL1, USP19, VPS52, WIZ, ZBTB12, ZCCHC3, ZMYM3, ZNF219, ZNF362, ZNF414, ZNF512B, ZNF629, ZNF771, ZNF777, ZNF865, ZSWIM1

Column: Table_1.xlsx-Table_S1-Table_S1_The_top-100_PCIF1_correlated_genes
Caption: that lack data for normal tissues, we used genotype-tissue expression (GTEx) database as a **Supplementary Material**  Click here for additional data file
Genes (91): AGTPBP1, ALKBH4, ALKBH6, ALKBH7, ALKBH8, ARHGAP42, ARMCX1, BCL7B, BTBD19, BUD13, CCDC121, CCDC92, CDK9, COPRS, CORO6, CTAGE1, DGCR2, DHPS, DNAH10, DPM2, ERG, ERICH1, FBXO25, FBXO48, FIGN, FREM2, FZD3, GMPS, GPM6A, GTF3C2, HDAC3, HERC1, HOOK2, HSPBAP1, IQGAP1, ISX, KATNAL1, LDB1, LDB2, LMTK3, MAP1S, MED1, METTL4, MFAP4, MMS19, MNAT1, MPHOSPH9, MSANTD1, MYADM, NFIX, OLFM4, PCIF1, PDS5B, PDX1, PLTP, POLR2A, POLR2K, PSAPL1, PXDC1, RAMAC, RASGEF1B, RBBP8, RBM34, RPL10A, RPL27, RRM1, RSBN1L, SEL1L, SETD7, SLC22A23, SLC22A3, SPANXA1, SPANXA2, SPATA31H1, STIM1, STK4, STOML1, STOML3, STON2, SUGT1, TAF4, TLE3, TRIP4, TSC22D2, TYW1B, USP3, WDR73, ZFPM1, ZHX3, ZNF335, ZNF512

Column: Table_1.xlsx-Table_S1-Unnamed_1
Caption: that lack data for normal tissues, we used genotype-tissue expression (GTEx) database as a **Supplementary Material**  Click here for additional data file
Genes (88): ALKBH6, ALKBH7, ALKBH8, BUD13, CCDC121, CCDC92, COPRS, CORO6, DHPS, DNAH10, ERICH1, FBXO25, FBXO48, FIGN, FREM2, FZD3, GMPS, GPM6A, GTF3C2, HDAC3, HERC1, HOOK2, HSPBAP1, ISX, KATNAL1, LDB1, LDB2, LMTK3, MAP1S, MED1, METTL4, MFAP4, MMS19, MNAT1, MPHOSPH9, MSANTD1, MYADM, NFIX, OLFM4, PCIF1, PDS5B, PDX1, PLTP, POLR2A, POLR2K, PSAPL1, PXDC1, RAMAC, RASGEF1B, RBBP8, RBM34, RPL10A, RPL27, RRM1, RSBN1L, SAMD9L, SEL1L, SETD7, SLC22A23, SLC22A3, SPANXA1, SPANXA2, SPATA31H1, SPOP, STIM1, STK4, STOML1, STOML3, STON2, SUGT1, TAF4, TLE3, TRIP4, TSC22D2, TYW1B, USP3, USP39, UTP18, WDR73, ZFPM1, ZHX3, ZNF335, ZNF473, ZNF512, ZNF521, ZNF655, ZNF664, ZSCAN25
